Paper: PMC12667454
Gene lists read by software from the paper's tables and supplementary files (Rummagene). Names were converted to human gene symbols, whatever the organism studied; row order is not kept.

Column: ADVS-12-e06925-s001.xlsx-Table_S5-Unnamed_1
Genes (409): CISD1, VAV2, BLOC1S4, PDHX, CP, SQSTM1, CRAT, TRIM65, RCL1, RPL24, KRT18, PGM2L1, RSPRY1, SLX9, HYI, H2AC21, SLC1A5, IFIT2, KRT8, TXNIP, MT-CO3, SSR4, SLC38A1, UTP25, RNASET2, RRAGC, RB1CC1, ALDH1L2, MRPL47, AURKA, RAD51AP1, PDCD4, TYMS, LSM7, SCARB2, MED14, HSD17B7, UBE2C, SERPINA3, GSDMA, TMED8, TM4SF1, CASP4, NADK, P4HA1, SDC1, SH2B1, UAP1, MLST8, TK1, JCAD, RRP7A, ARSL, MICAL1, TYK2, NID1, ECT2, BNIP2, TBC1D1, RAB6D, TTC27, TRRAP, GPX4, RABEP1, NDFIP1, RBM24, SYNJ1, FANCD2, MEGF9, PROCR, PIAS2, RACGAP1, USP32, WWC1, CDC123, PDF, PPP4R4, MED17, ITGA6, SHROOM3, IK, NCBP2AS2, HNRNPH2, C4A, NIPSNAP1, GRPEL2, TST, PPBP, MRPL41, RSRC1, KDM5C, YIPF4, TAGLN, PALM2AKAP2, DHRS3, ALG13, SURF1, APOBEC3C, NSUN4, DSCC1, NFATC4, ASH2L, OSMR, MAPT, TIGAR, UCK2, MTCL2, OS9, SEMA7A, DAPK1, PSMG2, VHL, INCENP, ORC2, BID, SLC35E4, SLC39A14, TLK2, TSPYL1, PFKFB1, FSTL1, SRSF4, RAD54B, MPDZ, VKORC1, IDUA, DDX60, CALCOCO1, RPP25L, CLP1, HLA-B, TFAP4, SOD2, A1BG, CYSTM1, AP5B1, CHURC1, AP4S1, MCAM, GBA1, KPNA7, EXOC3, PLG, POP4, NT5C2, CDC42EP1, BLOC1S6, BCAT2, PTGR1, PLK1, SELENOT, UBE2L6, GMDS, PON2, C8orf82, BRD8, ACAA2, B4GALT1, PAXX, ENO2, SLC61A1, DPP4, MAN1B1, PCCA, EHHADH, HSPG2, TAF8, PRKCA, ERGIC2, PTGIS, CASKIN2, POLRMT, VPS8, CHD3, LRRK1, DDX59, VARS2, POLR3F, SCYL3, ITIH2, NSUN5, H2BC26, GLB1, AMBRA1, ARL6, TCP11L1, RHOF, IGFBP7, PNISR, CELF1, ZFP36L2, ELFN2, MSH3, FMNL1, PRC1, AVEN, GSTZ1, AKAP1, NDUFC2, AP2S1, RFX5, MYO3B, QRSL1, UTY, CEBPB, SRXN1, COMMD2, REEP6, PLEKHA2, LRBA, MAP3K5, DECR1, TSLIG1, BCL9L, NIPSNAP3A, PLEKHA1, PHF21A, IGBP1, KLHL14, MTFP1, MYADM, PTRH1, TNNC1, SLC4A7, PALM, ARRB1, POLE4, CCNL1, ABCB8, CHMP1B, CCDC51, MRC2, BPHL, IGSF3, ZNF593, DNAJC15, CNOT4, TMEM205, ASF1B, FLG, RASA3, IDH2, IER3IP1, KRT80, KCTD3, YRDC, PRDX5, NAF1, ITIH1, DLGAP5, TUBA3C, FZD1, MELK, CHID1, AURKB, CLIC3, SUZ12, TMEM167A, PIK3C3, EPB41L5, POLR3C, HMOX1, CD58, MYO19, PLA2G4B, MFGE8, TP53I11, SLC5A6, HLA-A, ALDH1A1, CLASP2, MED12, EOGT, NPHS1, LRP12, TIMM17A, LGALSL, LYN, OXA1L, NCAPD3, CLN5, CLU, ADD3, RBCK1, SHKBP1, TDRD3, SLC29A1, SLC15A4, TPP1, EXT1, PTPRK, RBM7, MELTF, GNAQ, MICOS13, PDCL, MAN2C1, DNAJC16, RMP64, C1QL3, ATG12, NAXD, UCKL1, PRUNE1, NDUFA11, LACTB, FUCA1, SERPINA6, GGCX, SCAF4, LAMP2, RRM2, NEDD4L, ACSS2, IQSEC2, PPAN, APP, DPP7, KPNA5, FKBP7, NF1, TMEM256, ATF2, C9, GNG2, UBXN6, ISY1, XPA, PRCP, MSMO1, PDCD2L, INPP4A, NAA20, FEM1B, ASB3, RELB, METTL16, KRT31, MTERF4, SLC2A1, ASAH1, SIRT5, ELAPOR1, SCRN2, WDR41, TJP2, ACAD11, UXS1, IFT27, SRA1, GPATCH4, RRP36, PI4KB, MRRF, GRB10, CRYGC, TMEM41A, MSL1, NECTIN3, OTUB2, COPG2, SMURF1, ZFTRAF1, PARD6B, HELZ, ARL4C, PCCB, SLC12A2, MGAT3, KIF13B, ASF1A, RTF2, HMGA2, GSN, ITM2C, LAMA4, FAU, CHST3, MSI2, GTF2H3, GALC, CDCA3, NIBAN2, DOCK1, HMCES, BIN3, KLHDC3, COA4, CNOT8, CTSB, TTC7A, RBBP6, OMA1, ENDOG, SMTN, CNKSR3, MAP4K5, RBMS3, BNIP3L, LRRC20, TGS1, B4GALT5, ASPM, KCTD5, RAI1, CGNL1, FUNDC2, BOLA1, RPP38

Column: ADVS-12-e06925-s001.xlsx-Table_S6-Unnamed_1
Genes (701): NPM3, MAP2K1, GOT1, RGMB, TXNRD2, FHL1, ACSL4, SEMA6C, DPP7, CHST15, MELTF, IGFBP6, BGN, TXNDC16, CPA6, SPARC, CRYZ, CALD1, ATP1B3, RELN, MYO3B, RAB13, KRT18, CRLF1, ZNRD2, ITGB1, HMGB2, SRPX, WDR5, NTNG1, ADO, GIPC1, DTD2, EHD4, ALDH2, GYG1, PEX19, PLOD2, IL1R2, SLC7A5, SIGLEC15, PRMT6, PRRT3, LOXL1, PIR, PRPF19, ANAPC10, HS3ST1, RSL1D1, FAU, PDCD1LG2, HSP90B1, SCAMP4, CHAMP1, JAG1, RAB1A, RCN3, NARS2, TATDN3, B4GALNT1, MYO1B, RALB, BANF1, GPA33, CCL2, OSCAR, RPS13, RHEB, CCN3, KRT2, B3GLCT, TAMALIN, NAMPT, ADAMTS1, SLC29A1, GOLM1, ENG, MCM5, CNP, GSN, SERINC2, TENM3, MCFD2, CKS2, NIBAN1, RRAS, PFKM, RAB8B, ARHGEF2, RAP1A, L3HYPDH, SF3A2, ERH, TDP1, HMGB1, RPL13A, TIE1, PDLIM4, CUTC, RGS3, DDX17, ADGRA3, IGSF9, DBI, ERO1B, PPP1R3D, TOR3A, STAM, SDC2, MRPL49, WNT5B, LAMB3, ADH5, DBN1, CLIC3, PLAT, CCAR1, FARSA, ITGA2, RAD23B, SRGN, MFAP2, ATP1A1, H3-7, EDNRA, RAP2B, CREG1, NUCKS1, MAVS, SHISA5, FUT8, ROBO4, NHLRC3, RPL27, SLC39A6, GTF3C3, LYAR, EFNB3, CASK, ATP5F1D, AK2, CTNNBL1, PTPRD, TFPI2, SLPI, CTSO, SEC23B, CSTB, RWDD4, UGGT1, SRPRA, PTPRG, MSRA, EGFR, PCDHGA10, AP3D1, PDGFRL, H4C1, SLC16A1, ACSS2, SRSF2, TBL1XR1, PLAUR, DNASE2, SRSF3, RPS21, EHD1, CHCHD4, GNB1, CAPN5, PPA1, NME3, MAP4K4, ECH1, MATN3, RECK, METRNL, RRM2B, HEXB, ARF5, ITGA5, EIF1, CC2D1B, RFTN1, PIH1D1, NT5E, CXCL1, CNDP2, FXYD2, XXYLT1, PDCD6IP, PLPP2, NIPSNAP3A, PARD3, KRT8, SEMA7A, GNA13, RELT, MAPK8, PXDN, SERINC5, RPS15, CBFB, SEZ6L2, CXCL2, ITGB2, FN1, RPS24, HDGFL3, H2BC12, POLDIP2, RSPRY1, GNS, PYGM, PSMG1, NOMO3, RPL21, PTPRU, TNFRSF10D, ARK2N, SERPINB7, EXOSC8, NQO1, HMGCS1, ANXA1, KRT16, LAMC2, PGGT1B, ZNF428, LAMB2, TPP1, HMCN1, GID8, ITGA6, MCM7, ABRACL, RTN4, ARF4, SLC43A3, YKT6, ECM1, RTN4R, KRT6A, CD82, ARF1, MEGF9, MTREX, ETFB, TSR1, RPL27A, UBQLN1, NPC2, RPL23A, MANBA, MAN1A1, HMGA1, RPS5, B3GALT5, XRCC6, RHOA, LRRFIP2, ATP6AP2, RABEP2, ATP1B1, UBE2E3, HLA-E, SSNA1, MMP9, CCDC126, GBP1, RPS9, DLL1, HP, B2M, ARHGEF1, PSMB8, SLC30A1, SHFL, CDK11B, RAC3, POGLUT3, VPS36, MRPL12, RALA, H2AC4, IFITM3, CDCP1, KRT10, RPS26, GBA1, FZD1, MOCS2, EIF2B1, LHFPL2, CSNK1G2, KPRP, SUMO3, LRPAP1, NEU1, EXT2, RAB1B, BCL7C, CPSF6, ICAM1, SERPINB6, UBE2L6, PIN1, SCARF1, GNPNAT1, RBKS, TPD52, PPP4R2, STAM2, ACY1, FSTL3, IQSEC2, FGFR4, CHMP4B, SERPINA3, DPYD, TSPAN5, PDGFA, CD99, PSAP, MPZL1, LBR, CARD19, ANXA2, GOLGB1, TBCE, FRMPD1, PLTP, KPLCE, GNG12, ATP6AP1, LY6E, SDCBP, NAA25, GNA11, CHMP2A, CALU, DCD, AGRN, KRT5, FKBP1A, GBA3, LAMA5, APEX1, PCSK9, SRC, TTC13, GJC1, HEXA, F11R, SRSF5, DARS2, PDGFD, ISYNA1, PCOLCE2, SELENOM, IDS, USP9Y, HNRNPL, HSPD1, RAB15, OTUB2, CHMP5, GFM2, CIAO2A, HSPG2, CP, ISOC1, PSME1, SNU13, WFS1, TPM2, ZC3HAV1, WDR83, ST3GAL6, TINAGL1, BOLA2, MMP19, LANCL1, TSPAN18, RAB18, RAB5C, DNAJA1, FCGRT, GALC, RAB35, RPS4X, UBAP2L, PCDHGC5, PLSCR1, RPS2, SGSH, ITGA3, DLD, GSR, LRP8, DYNLT1, PLXNA2, ACOT2, ATF6, TNFRSF10B, TNFRSF21, AMBP, ITM2B, SERPINE2, IWS1, GRN, PTER, PAPSS1, CCN1, RRM2, MARCKS, RAB7A, CPNE3, UAP1, USP11, RPL18A, TBCD, FAT2, CAMP, FTL, AS3MT, TSPAN4, QSOX1, C1QTNF1, NRAS, BCAP31, NRG2, GYS1, AHCTF1, FTH1, ANLN, CST3, SLC38A1, GLB1, SERINC3, RPS7, CTSZ, DVL1, S100A1, TM4SF1, MYO1C, GALM, FBLN1, AKAP13, H3C1, KITLG, MMP1, MSMP, TXNDC15, SRSF4, GNAI3, GCNT2, LAMB1, RPS18, CPNE2, HTRA2, COL4A3, THBD, MPHOSPH8, IGFBP3, S100A9, TNC, KYAT1, TUFM, SORT1, NTM, RPL35A, RPS25, SERPINI1, HABP2, DDB2, DYNLRB1, PIK3R1, TOM1L1, PAXX, IL10RB, MAD2L1, OSTF1, ZRANB2, EPHB1, RAB5A, TOP1, PAK2, MAN1B1, CLMP, MTPN, TOMM20, MANEAL, XRCC5, SHISA2, LIPA, SLC16A3, UHRF1, CDH16, TFPI, CPA4, KRT1, OGFR, DIP2B, CLDN1, IL6, GTF2A1, CRABP2, SRPX2, CXCL16, ADAM19, NAGA, PPP1R12A, UBA2, CAVIN1, LPP, TENM4, EEF1E1, NUCB2, CLEC4M, HSBP1, CHI3L2, RPS6, VASN, NMD3, NECTIN1, COX5A, UXS1, NOP58, LRP1, CDH4, PYM1, DENND10, BACC1, TNFRSF10A, KPNA2, H2AZ1, COL5A1, SRGAP2, SERPINA6, IGFBP7, IL1RAP, CX3CL1, CD151, HBA1, EXT1, RUFY1, RPS8, ADAMTS12, AMIGO2, GAL3ST1, CLDND1, KTN1, ADGRG1, CD40, SDF2, PTX3, EFCAB14, FASN, STX4, BMP4, SET, PDS5A, FAHD1, FREM2, PLEKHB2, PGK2, EDF1, C1QL4, UFM1, TM9SF2, MECP2, LTBR, PSPC1, SUCLG1, NCBP1, TSKU, H2BC26, ZNF638, RPL7, USP14, CRTAM, CXCL8, SSBP1, PARP4, SRSF9, DCTN4, ANP32B, ACVR1, PDLIM5, RRAS2, WDR89, HDGF, CPQ, BOD1L1, GJA1, CPE, TTLL6, CFI, WRAP53, PHLDA1, PTPRB, GNAS, LAP3, OLFML2A, MICAL3, SNRNP70, SLC1A5, RPL29, LTA4H, SUCLG2, CDC42, TJP2, FRAS1, SDHA, GNB2, GNAI2, TUBB6, STOM, EIF4H, NAA20, ARSK, PCDH9, SORCS2, WASL, BCAT2, KYNU, OAF, PTMS, DDX39A, YAP1, TM4SF18, CORO1A, TMED10, DNAJB11, SPIN1, TNFRSF12A, IL1R1, SDC1, ABCF1, TP53BP1, TNFSF9, BCAR1, TTYH3, ZFAND6, CRIP2, EMP3, C5, B3GAT3, WDR26, TSPAN1, PSMB9, GFUS, SERPINB1, MAPK13, GNAQ, HMOX1, ELOC, LFNG, HMGB3, BAX, FAM20C, SCP2, ADGRL2, NME7, HRAS, DNPH1, PTGDS, AGA, TMSB10, IFIT3, PPME1, RAC2, POFUT4, FIBCD1, GALNT16, RARRES1, DRAP1, RABL6, C1QTNF6, PTK2, LRP1B, SUB1, RAB3D, SHTN1, SLC2A1, ARMC10, VAV2, SUOX, MYLK, DPY30, RAP2C, SMPDL3A, CTSD, HSD17B10, RPS20, DUSP23, LYPLAL1, PITPNA, BAG3, TGFBI

Column: ADVS-12-e06925-s001.xlsx-Table_S7-Table_S7_qPCR_primer_sequences_used_in_this_study
Genes (20): MMP9, ENG, TM4SF1, BMP4, PROCR, SMURF1, PDCD4, IL6, PLAT, SH2B1, CXCL8, SEMA7A, GRB10, B4GALT5, SUZ12, TGFBI, CXCL1, EXT1, CEBPB, C1QTNF6
